Paper: PMC10860289
Source: Rummagene, which extracts columns of genes from supplementary tables. Genes are given as human symbols even where the study used another organism, and not in the table's order.

Column: 12865_2024_605_MOESM4_ESM.xls-Additional_file_1-Unnamed_1; 12865_2024_605_MOESM4_ESM.xls-Additional_file_1-Unnamed_2
Genes (397): ABCA1, ABCA12, ABCB1, ABCC6, ACAA2, ACADSB, ACAP1, ACAT1, ACP3, ACP6, ACSS3, ADAM2, ADAMTSL3, ADD3, AGBL2, AHNAK2, AKR1C3, AMIGO3, ANKRA2, ANKRD36, ANKRD36B, ANKRD6, ANOS1, ANXA8, ANXA9, APBB2, APOBEC3B, APOM, ARID5B, ARL15, ARMCX1, ARMCX2, ASB9, ASCL1, ASS1, ATP7B, ATP8A2, AUP1, AZGP1, BACE1, BAG2, BAMBI, BANF1, BBS7, BCKDHB, BCL11B, BCL2, BCL3, BDH2, BEX4, BFSP1, BGLAP, BHLHE40, BLNK, BLVRB, BMERB1, BMP7, CA9, CASP3, CASP7, CBR4, CCDC28A, CCN1, CCN2, CCNG2, CCT6B, CD14, CD302, CDC25A, CDC6, CDH1, CDH2, CDK2AP2, CDK4, CEP170, CEP290, CEP68, CFD, CFTR, CIRBP, CISH, CNPY3, COCH, COL4A5, COL4A6, COL5A1, CREB1, CRELD1, CSGALNACT1, CSTA, CTNNAL1, CTSB, CTSO, CXCL12, CYFIP2, CYP2B6, CYP3A4, CYP4B1, DAAM1, DBN1, DCBLD2, DCLK1, DCXR, DDIT4, DDX43, DDX6, DHRS12, DIAPH2, DIPK1A, DLC1, DMAC2L, DNAJC22, DNM3, DNMBP, DOCK4, DOHH, DRAM1, DSE, DTX4, DYNC2LI1, DZIP3, ECI2, EEF1AKMT3, EIF2AK2, EIF2S1, ELK3, ELOVL4, ENPEP, EPHB2, ESD, EYA2, F2RL1, F8, FAM110B, FBXL6, FGFR2, FGFR3, FKBP4, FMO5, FOLR1, FOS, FOXC1, FOXN3, FSBP, FZD2, GABARAPL1, GABRP, GALC, GALNT4, GALNT6, GBP2, GCFC2, GEM, GFUS, GLS2, GOLGA8A, GOLM1, GP1BB, GPR143, GPR87, GPX4, GRAMD1C, GSTA1, GSTA4, GSTP1, H2AC7, HAUS7, HIF1A, HLA-DQB1, HMGN5, HNMT, HOXB7, HS3ST3A1, HSDL2, HSPA1A, HTR3A, ID1, ID3, IDH3A, IDS, IFIT5, IFT74, IFT81, IGFBP4, IRF9, ISG20, ITGA4, ITGB2, JHY, KCNK15, KCNMB4, KCTD3, KIF3A, KLF6, KLHL7, KYAT3, LARP6, LCP1, LGALS3BP, LHX6, LILRB2, LOXL1, LRP12, LRP4, LYPD1, LYRM9, MAF, MAGI2, MAOB, MAP2K6, MAP9, MAPK1, MARCHF8, MCM10, MCM5, MCOLN3, MIS18BP1, MLLT11, MME, MMP9, MPDZ, MPPED2, MRTFA, MSANTD3-TMEFF1, MTRR, MUC5AC, MYC, MYCN, MYLIP, MYO1B, N4BP2L1, N4BP3, NAB2, NDUFAF3, NIPSNAP2, NME5, NMU, NOS2, NR1I2, NR1I3, NR2E3, NREP, NRP1, NT5E, NTSR1, NUAK1, NUBPL, NUDT6, NXPE3, OAZ3, OGFRL1, OPN3, ORMDL2, OSMR, PALLD, PARP8, PBLD, PBX1, PCDH7, PCLO, PCP4, PDGFC, PDGFRL, PDZK1, PDZRN3, PFN2, PGAP1, PHLDA1, PHYH, PKIG, PLAGL1, PLBD1, PLEKHA5, PLEKHB1, PLIN2, PLOD2, PNISR, PNRC1, POLR2L, PON2, PPAN, PPARGC1A, PPIA, PPP2R3A, PRDX4, PRIM2, PRKACB, PRKAR2B, PRKD1, PRKD3, PRLR, PROS1, PSME3, PSTPIP2, PTGER3, PYGL, QPRT, RAB26, RAB29, RAB40B, RAMP3, RBM14, RBM3, RCN1, RDH16, RELA, REPS1, RET, RHOQ, RIGI, ROS1, RPL17, RRAGD, RUNDC3B, SALL2, SCPEP1, SCYL2, SELENOP, SFXN3, SH3BGRL, SIK1, SKIC3, SKIL, SLC12A5, SLC15A2, SLC16A1, SLC16A2, SLC16A4, SLC16A6, SLC25A21, SLC26A2, SLC31A2, SLC39A8, SLC5A3, SLCO4C1, SMIM14, SMPDL3A, SMTN, SNAI1, SOD2, SP110, SPART, SPOUT1, SRI, ST3GAL1, STIMATE, STON1, SV2B, TACC1, TACC3, TAF1D, TCF7L1, TDP1, TDRD12, TFPI2, TGFBR2, THBS1, TIAM1, TMEM106B, TMEM135, TMEM254, TMEM45A, TMT1A, TNFSF10, TP53I3, TRAPPC10, TRIM2, TSC22D1, TSPAN1, TSPAN12, TSPAN6, TTC28, TXNRD3, TYRP1, UBE2S, UBL3, ULK2, UPK1A, VEGFA, VEGFC, VTCN1, WASF1, WASL, WIPF1, WNT2, WWTR1, XPO4, YPEL5, ZBTB10, ZFP36L2, ZG16, ZNF174, ZNF226, ZNF277, ZNF33B, ZNF557, ZNF750

Column: 12865_2024_605_MOESM4_ESM.xls-Additional_file_1-Unnamed_3
Genes (1007): AARS1, ABCA1, ABCA7, ABCB6, ACE, ACP5, ACSL1, ACSL3, ACSL4, ACSL5, ACSL6, ACTG2, ACTN1, ADAM17, ADAMTS13, ADAR, ADCYAP1, ADGRG1, ADIPOQ, ADIPOR1, ADIPOR2, ADRA2C, AFF3, AGBL5, AGER, AGK, AGMO, AGO2, AGRN, AGTR1, AHDC1, AICDA, AIM2, AIRE, AKNA, AKT1, AKT3, ALB, ALDH16A1, ALDH1A1, ALDH1B1, ALDH1L2, ALDH2, ALDH3A1, ALDH3A2, ALDH4A1, ALDH6A1, ALDH8A1, ALDH9A1, ALG14, ALMS1, ALOX5, ALPP, AMBP, AMPH, ANAPC1, ANTXR1, ANXA11, ANXA5, APAF1, APCS, APOA2, APOBEC3A, APOE, APOF, APOH, APTX, AQP1, AQP2, AQP3, AQP4, AQP5, AREG, ARHGAP45, ARHGEF3, ARID1A, ARMC8, ARR3, ARRB2, ASCL2, ASGR2, ASPM, ASXL2, ATAD3A, ATF6, ATM, ATP13A2, ATP1A2, ATP5F1A, ATP6AP1, ATP6V1B1, ATP6V1B2, ATR, AXL, B2M, B3GALT6, BAK1, BANK1, BAP1, BAX, BCL10, BCL11A, BCL2, BCL2L1, BCL6, BEAN1, BGLAP, BHLHA15, BIRC7, BLK, BLVRB, BLZF1, BMP6, BOLA3, BPIFA1, BRAF, BSND, BST1, BST2, BTLA, BTN1A1, C11orf65, C1QTNF3, C1S, C3, C4A, C4B, C4BPA, C4BPB, CA1, CA2, CA6, CALCA, CALM2, CALR, CAPN1, CARD16, CASP1, CASP2, CASP3, CASP8, CASP8AP2, CASP9, CAST, CAV3, CCDC28B, CCDC88A, CCL11, CCL17, CCL18, CCL2, CCL20, CCL21, CCL22, CCL23, CCL27, CCL28, CCL3, CCL3L1, CCL4, CCL5, CCN1, CCN2, CCR1, CCR5, CCR6, CCR7, CCR8, CCR9, CD180, CD19, CD1D, CD2, CD200, CD22, CD226, CD244, CD247, CD27, CD274, CD276, CD28, CD34, CD36, CD4, CD40, CD40LG, CD44, CD46, CD55, CD58, CD59, CD6, CD70, CD72, CD79A, CD80, CD86, CD8A, CD93, CDC42, CDC73, CDH1, CDKL2, CDKN3, CEACAM5, CELA2A, CENPB, CENPC, CENPF, CENPI, CEP104, CFH, CFHR1, CFHR3, CFLAR, CFTR, CHD5, CHI3L1, CHIA, CHN2, CHRM1, CHRM3, CHRNA3, CHUK, CIMAP3, CKAP2L, CKAP4, CLCNKA, CLCNKB, CLDN10, CLDN3, CLDN4, CLEC7A, CLK1, CLN3, CLU, CNNM4, COG4, COIL, COL11A1, COL11A2, COL17A1, COL18A1, COL1A1, COL1A2, COL4A3, COL9A2, COLEC11, COQ8A, CPQ, CR1, CR2, CRH, CRISP3, CRP, CRYAA, CSF2, CSN1S1, CST3, CTDP1, CTLA4, CTSB, CTSC, CTSD, CTSG, CTSH, CTSS, CX3CL1, CX3CR1, CXCL1, CXCL10, CXCL11, CXCL12, CXCL13, CXCL16, CXCL8, CXCL9, CXCR2, CXCR3, CXCR4, CXCR5, CXCR6, CYCS, CYP11A1, CYP17A1, CYP19A1, CYP1A1, CYP1B1, CYP21A2, CYP2D6, CYP3A4, CYP4A11, CYP4F2, CYP4F22, CYP4F3, DAB1, DAXX, DCTN1, DDHD2, DDIT3, DDR2, DDX39B, DDX59, DEFA1, DEFB1, DEFB103B, DEFB4A, DGUOK, DIABLO, DLAT, DNAJC10, DNAJC3, DNASE1, DNMT1, DNMT3A, DPCD, DPP7, DPYSL5, DRC1, DUSP19, DVL1, EBF1, EBI3, EDA, EDA2R, EDC4, EDIL3, EDN1, EDNRA, EEA1, EGF, EGFR, EIF2AK2, EIF2AK3, ELANE, ELAVL4, ELOVL4, EN1, ENHO, ENO2, EPSTI1, EPX, ESPN, ETS1, ETV6, EXOSC10, EZH2, EZR, F11R, F2, F2R, F2RL1, F3, F5, FA2H, FABP5, FADD, FAM167A, FAS, FASLG, FBL, FBLN7, FBN1, FCGR3A, FCGR3B, FCRL4, FGF10, FLG, FLG2, FLNB, FLT3, FMO1, FMR1, FN1, FOS, FOXN2, FOXP2, FOXP3, FPR2, FSHR, FST, FSTL1, FUCA1, FURIN, FUT7, FXN, GAD1, GADD45A, GAL, GALNT13, GAPDH, GAS6, GATAD2B, GBA2, GC, GFAP, GGPS1, GIT2, GJA8, GLI2, GMPPB, GNAI3, GNAQ, GNB1, GNL3, GOLGA1, GOLGA3, GOLGA4, GOLGB1, GPI, GPR161, GPSM2, GPT, GRAP, GRHL3, GRIN3B, GRP, GSTM1, GSTT1, GTF2F1, GTF2I, GTF2IRD1, GUSB, GZMA, GZMB, H1-5, H2AC18, H2BC12L, H3-3A, H4C16, HAAO, HACL1, HADHA, HCRT, HGF, HHAT, HIF1A, HLA-A, HLA-B, HLA-C, HLA-DPB1, HLA-DQA1, HLA-DQB1, HLA-DRB1, HLA-DRB3, HLA-DRB5, HMCN1, HMGA1, HMGB1, HMGB2, HNRNPH1, HP, HS2ST1, HSBP1, HSP90AA1, HSPA4, HSPA5, HSPA8, HSPB1, HSPD1, HSPG2, HTN1, HTN3, HTT, HYOU1, IAPP, IBA57, ICA1, ICAM1, ICAM3, ICOSLG, ID3, IFI16, IFIH1, IFNA1, IFNAR1, IFNB1, IFNG, IFT172, IGF1, IGK, IGSF10, IKZF1, IL10, IL12A, IL12B, IL12RB2, IL13, IL15, IL17A, IL17F, IL17RA, IL18, IL18BP, IL1A, IL1B, IL1R1, IL1RN, IL2, IL21, IL21R, IL22, IL22RA1, IL23A, IL23R, IL25, IL27, IL2RA, IL2RB, IL3, IL33, IL33R, IL34, IL36A, IL36R, IL37, IL38, IL4, IL5, IL6, IL6R, IL7, IL7R, IL9, INPP5K, INS, INSR, IQGAP2, IRAK1, IRF1, IRF3, IRF4, IRF5, IRF6, IRF7, IRF8, IRF9, ISCA1, ITGA1, ITGA2, ITGA3, ITGA4, ITGAL, ITGAM, ITGAX, ITGB1, ITGB2, ITPR1, ITPR2, ITPR3, IVL, JUN, KCNC3, KCND3, KCNH1, KCNH3, KCNJ10, KCNK3, KCNN3, KIF14, KIR2DL1, KIR2DL2, KIR2DL3, KIR2DS1, KIR2DS2, KIR2DS3, KIR2DS4, KIR2DS5, KIR3DL1, KIR3DS1, KIRREL1, KLHL12, KLRK1, KPLCE, KRT1, KRT14, KRT16, KRT6B, KRT7, KTN1, KYNU, LACRT, LAMB1, LAMP3, LBR, LCN1, LCN2, LEF1, LGALS1, LGALS3, LILRA1, LILRA3, LIN28A, LIN28B, LIPC, LMNA, LMOD1, LONP1, LPL, LPO, LRIG2, LSM2, LTA, LTB, LTBR, LTF, LYST, LYZ, MAG, MALT1, MAP2K4, MAPK1, MAPK8, MARCO, MASP2, MATN1, MBL2, MBP, MCAM, MDK, MDM4, MEFV, MERTK, MIA2, MICA, MICB, MIF, MKI67, MME, MMP9, MNDA, MOG, MPO, MPV17, MPZ, MS4A1, MSH2, MSH6, MSMB, MSTO1, MTOR, MUC1, MUC16, MUC19, MUC4, MUC5AC, MUC5B, MUC7, MX1, MYB, MYC, MYCN, MYD88, MYOC, MYSM1, NAGLU, NBAS, NCAM1, NCAPH, NCF1, NCR3, NDN, NECTIN4, NEFL, NFATC1, NFKB1, NFKBIA, NFKBIL1, NFU1, NGF, NLRC4, NLRP3, NOS1, NOS1AP, NOS2, NOS3, NOTCH2, NPHP1, NPHP4, NPHS2, NPY, NR3C1, NR3C2, NR4A2, NR6A1, NRAS, NRXN1, NT5C1A, NTRK1, NUCLEOLIN, NUDT15, NUMA1, NUP133, OAS1, OCLN, ODC1, OGDH, ORC1, ORM2, OXTR, P2RX7, P2RY2, P4HTM, PADI3, PADI4, PARP1, PATZ1, PAX5, PAX6, PBX1, PCNA, PDCD1, PDE5A, PDP1, PEBP1, PER3, PF4, PGLYRP2, PHB1, PHGDH, PIGF, PIGR, PIGV, PIK3C2A, PIK3CD, PIM1, PIP, PKM, PKP1, PLA1A, PLA2G10, PLA2G6, PLA2G7, PLAT, PLOD1, PMVK, POGZ, POLG, POLR1B, POLR2L, POMC, PON1, POU2F1, POU3F3, PPARG, PPBP, PPP1CB, PPT1, PRDM1, PREPL, PRG4, PRKAB1, PRKACA, PRKAR1A, PRKAR1B, PRKAR2A, PRKAR2B, PRKCD, PRL, PRLR, PRR4, PRRC2A, PRSS2, PRTN3, PSMB1, PSMB4, PSMB8, PSMB9, PSME1, PSME3, PTCH2, PTEN, PTGS1, PTN, PTPN22, PUF60, PYHIN1, RAB11FIP5, RAB3D, RAB3GAP1, RAB3GAP2, RBBP4, RBM8A, RBMS3, RC3H1, RCC1, RECK, REG1A, RELA, RETN, RFC1, RFX5, RIT1, RNASE3, RNF125, RNF2, RNF213, RNPC3, RO60, RORA, RPL7, RPLP0, RPLP1, RPLP2, RPS6KA5, RSAD2, RYR2, S100A6, S100A8, S100A9, S100B, S1PR1, SAA1, SAR1B, SASS6, SATB1, SCNM1, SCT, SDC1, SDCCAG8, SELE, SELL, SELP, SEPSECS, SEPTIN7, SERPINA3, SERPING1, SERPINH1, SF3B2, SFTPD, SHBG, SHH, SIAE, SIL1, SKI, SLC12A2, SLC12A3, SLC19A2, SLC1A2, SLC25A24, SLC25A38, SLC26A3, SLC2A1, SLC50A1, SLC5A7, SLC9A1, SLPI, SMAD2, SMAD3, SNCA, SNRNP70, SNRPN, SOCS1, SOCS3, SOD2, SOS1, SOX11, SP1, SPAST, SPDEF, SPEN, SPHK1, SPP1, SPRED2, SPRR1B, SPRR2A, SPRTN, SPTAN1, SPTBN1, SPTBN2, SRD5A1, SSB, SSNA1, ST3GAL5, STAMBP, STAT1, STAT2, STAT3, STAT4, STAT5A, STATH, STIL, STIM1, STS, SUCLG1, SUMO4, SYP, SYT2, TAC1, TAP1, TAP2, TARS1, TASL, TBCC, TBCE, TBK1, TBX15, TCHH, TCP1, TET3, TFAP2A, TFF3, TFRC, TG, TGFA, TGFB1, TGFB2, TGM1, TGM2, TGM5, THBD, THBS1, TIAM1, TIGIT, TIRAP, TJP1, TKT, TLR1, TLR10, TLR2, TLR3, TLR4, TLR7, TLR8, TLR9, TMCO4, TNF, TNFAIP3, TNFRSF10A, TNFRSF11B, TNFRSF13B, TNFRSF13C, TNFRSF17, TNFRSF18, TNFRSF1A, TNFRSF1B, TNFRSF6B, TNFSF10, TNFSF12, TNFSF13, TNFSF13B, TNFSF18, TNFSF4, TNIP1, TNPO3, TNRC6A, TOP1, TP53, TP73, TPI1, TPMT, TPO, TPP1, TPRKB, TRAF3IP2, TRAF6, TRAPPC10, TRB, TREX1, TRIM21, TRIM27, TRIM38, TRIM63, TRIM68, TSHR, TSLP, TSSK1B, TTC7A, TTR, TWNK, TXLNA, TXN, TYRO3, U2AF1, UBE2D1, UBE2D2, UBE2E1, UBE4B, USH2A, VANGL1, VARS2, VCAM1, VCP, VDR, VEGFA, VGLL3, VIM, VIP, VIPR2, VTCN1, VWF, WDPCP, WDR26, WFDC2, WLS, WNT4, XBP1, XDH, XIAP, XRCC5, XRCC6, YAP1, YRDC, YY1AP1, ZEB2, ZNRD2

Column: 12865_2024_605_MOESM4_ESM.xls-Additional_file_1-Unnamed_4
Genes (40): ABCA1, BCL2, BGLAP, BLVRB, CASP3, CDH1, CFTR, CTSB, CXCL12, CYP3A4, EIF2AK2, ELOVL4, F2RL1, FOS, HIF1A, HLA-DQB1, ID3, IRF9, ITGA4, ITGB2, MAPK1, MME, MMP9, MUC5AC, MYC, MYCN, NOS2, PBX1, POLR2L, PRKAR2B, PRLR, PSME3, RELA, SOD2, THBS1, TIAM1, TNFSF10, TRAPPC10, VEGFA, VTCN1
